Paper: PMC8047009
Source: Rummagene, which extracts columns of genes from supplementary tables. Genes are given as human symbols even where the study used another organism, and not in the table's order.

Column: 41598_2021_Article_87645.nxml--Unnamed_0
Caption: TP**5**  Number of patients harboring somatic gene alterations according to the site of the sample used for clinical sequencingTP53PIK3CAAKT1ESR1MYC
Genes (5): AKT1, PIK3CA, TP53, ESR1, MYC
